Paper: PMC10709190
Source: Rummagene, which extracts columns of genes from supplementary tables. Genes are given as human symbols even where the study used another organism, and not in the table's order.

Column: main.nxml--Atom
Caption: formally unoccupied (antibond or Rydgberg) non-Lewis NBO orbital's corresponding to a stabilizing donor-acceptor interaction. **Table 9**  NBO charges of AQC1C2C3C4C5H6H7C8C9H10
Genes (7): HMX1, C5, C4A, C3, H1-0, C2, C9
